Gene lists read by software from the paper's tables and supplementary files (Rummagene). Names were converted to human gene symbols, whatever the organism studied; row order is not kept.

Genes (8): CENPA, CLASP1, GPSM2, INSC, KNSTRN, NUMA1, NUMB, SPAG5
Column: elife-61974-fig2-data1.xlsx-Figure_2B-Figure_2B
Caption: Quantification of SPAG5 mRNA in DIAPH3 cKO cortex

Paper: PMC8102060
